Source: Rummagene, which extracts columns of genes from supplementary tables. Genes are given as human symbols even where the study used another organism, and not in the table's order.

Genes (9): AKAP13 ATP11A DPP9 DSP FAM13A LRRC34 MAPT STN1 TERT
Column: v1.xml-Table_3-Nearby_genes

Genes (12): CTC1 DKC1 GAR1 NHP2 NOP10 PARN POT1 RTEL1 STN1 TEN1 TERT WRAP53
Column: v1.xml-Table_4a-Gene

Genes (19): AKAP13 ATP11A BAHD1 DPP9 DSP FAM13A IVD LRRC34 MAPT MUC5B PARN RTEL1 SFTPA1 SFTPA2 SFTPC STN1 TERT TOLLIP ZKSCAN1
Column: v1.xml-Table_4b-Gene

Paper: PMC6487850
